Paper: PMC8313998
Source: Rummagene, which extracts columns of genes from supplementary tables. Genes are given as human symbols even where the study used another organism, and not in the table's order.

Column: fbioe-09-658472.nxml--Gene
Caption: qRT-PCR primer sequences that were obtained from the PrimerBank data base1 are listed in **Table 1**  PrimerBank IDs of primer sequences used for qRT-PCRCathepsin KTRAPCD14COL1A1BSPOPNBGLAP
Genes (6): BGLAP, CD14, COL1A1, IBSP, SPP1, TRAP
